Paper: PMC7773974
Source: Rummagene, which extracts columns of genes from supplementary tables. Genes are given as human symbols even where the study used another organism, and not in the table's order.

Column: main.nxml--Gene
Caption: The sequences of custom designed bovine primers and TaqMan™ probes are shown in **Table 2**  Oligonucleotide primers and probes (bovine) used for quantitative real-time polymerase chain reactionMMP1MMP3MMP13ADAMTS4ADAMTS5IL-1bIL-6TNF-ɑACANCOL2
Genes (7): MMP13, ACAN, IL6, ADAMTS4, MMP1, MMP3, ADAMTS5
